Gene lists read by software from the paper's tables and supplementary files (Rummagene). Names were converted to human gene symbols, whatever the organism studied; row order is not kept.

Genes (197): COA1 TUBB6 ACTG1 SLC1A5 SLC4A7 BACE2 PLSCR1 PFKP CDKN1C MCUB CD24 CHFR EGLN3 TIMP1 TDG TMEM165 TGFB1 SRPX ANKLE2 SGCB G6PC3 NAP1L1 MARCKS SLC24A3 TMSB10 MXRA7 NTS PLOD2 RNF20 PTPRE LRRC8B TMEM45A PARP8 PNMA1 TMEFF1 MMD ITGA3 TUBA1A ZMYND8 ZNF532 VPS37B FNDC3B GUCY1B1 BNIP3L ABCG1 RGS1 AMIGO2 HK2 CHSY1 MBOAT2 ADAMTS5 PKM COL9A2 SERPINE2 IL4R CTSC RNF24 DSG2 PELI1 RND3 PNMA2 SERPINH1 MAMLD1 DDR1 PRUNE2 SDC3 PRNP SEMA3E TLCD3A LIMA1 SOX4 ARSJ NEBL GNAZ SPRY1 JUNB UBE2E1 NDRG1 GALNT7 MTHFD2 VCL CDH11 PLAC8 TNFRSF21 ARNT2 TCIM WARS1 NPY1R NEDD9 PLXNA1 PHF21A GPD1L EP400 SLC6A8 CTBP2 CRP PTX3 ATP10D FZD1 TNIK PDGFRA CXCR4 NUP62 LPAR2 CSRNP2 PKD2 FSCN1 GUCY1A1 TNC RPL6 MYO10 ELF4 ENO2 LPCAT1 TMEM51 RAB31 CHST12 PMP22 CSTPP1 CXCL14 WNT4 TAX1BP3 SEMA3C QSOX1 IER3 ADM MMP7 TWSG1 TESC BHLHE41 SERPINB9 CLSTN1 DDIT4 GALNT12 TPBG DUSP6 TSPAN3 CKAP4 MPPED2 PFKFB3 NCALD GABBR1 FBXL2 ACTN1 JAG1 ANXA5 ZNF432 PAM RGS2 PRSS23 SERPINE1 ALDOA CTSS MNT VNN2 S100A11 GOLM1 PRKAR2B HEG1 S100A6 MLXIP FKBP9 CD63 LAMB1 IFT57 ARAP2 DZIP1 ZNF140 FLNA DUSP5 SSBP2 LARP6 DBN1 MICAL1 CCDC198 TRAF5 WSB1 PPP1R9A KLF4 GPC4 RBPJ SLC9A1 WDFY3 ABL1 AMPD3 HIF1A DAB2 FUT8 MARCKSL1 PELI2 S100A13 UBE2Z PLXNA3 SLC2A6 SLC38A1 MMP10 ICAM1
Column: peerj-11-15554-s004.xlsx-TOP200_genes-GSE14520
Caption: The top200 IGFBP3 significantly correlated gene sets  Click here for additional data file

Genes (193): CLEC4G DCN ECM1 OLFML3 ARID5B PTH1R HCAR2 EGR1 NPY1R AMIGO2 SIGLEC7 EEIG2 ZFP36 THBS1 NXF3 HPSE EHD3 FCGR2B GUCY1A1 PELI1 DACH1 TCF21 TMIGD3 PRKAR2B SLC5A1 ZFPM2 PDE4B KCNK6 EGR2 TMEM45A PTGS1 RGS2 DUSP6 NXPE3 SAMSN1 LILRA5 HK3 TIMD4 MS4A6A CFAP251 BASP1 OSMR FZD1 TCIM PDGFRA TMEM263 FMOD SERPINB9 CLEC1B CA9 SFRP5 ENO2 CD300A QSOX1 C1orf162 ST8SIA6 FOS NMUR1 CCBE1 SAMD11 PLEKHH2 ADAMTS13 EPO PTGS2 HHIP BMP10 BMP5 GPR183 MBOAT4 ADAP2 WDR72 PLIN2 SRPX IL1RAP PTGIS RSPO3 RASSF9 TMEM71 LRRC8B C1QTNF1 SLC7A7 CYTIP P3H2 COLEC10 LRAT ZEB2 PZP PFKFB3 EGLN3 CD300E DSE IL33 PLAC8 JUNB FGR MARCO SLC2A3 GDF2 SFRP1 F3 PLTP C14orf180 EPHA2 DOCK8 CHIC2 PVALB LIFR ARL4C TEX26 CSF3R PLK3 CHRM2 NTF3 BMPER CD4 STX11 LCP2 SLC9A9 FPR2 CFP CEACAM3 ITGA9 CDH19 HGF PLEKHA2 NDST3 P2RY12 IL1B PELI2 CRHBP CSRNP1 PPP1R18 TENT5A SEMA6D SDC3 C21orf91 PRAM1 KLF4 MMRN1 SLC8A1 CXCL12 RGS1 BGN LHX2 CCN1 LRRN3 RBMS3 COL6A6 GPM6A RAB3IL1 PLA2R1 SPRY2 PLCXD3 SIGLEC9 TMEM26 PAMR1 PLAUR AXL CXCR4 LILRA2 FCHO1 CLEC4M FOXF1 CHST4 PHLDA1 FCN3 STAB2 ANK3 GEM RNF122 RND3 KIF19 CXCL14 IER3 SLC7A8 STAB1 BHLHE40 PRNP CXCR1 SOCS3 EGR3 SRGN PTGER4 GNB4 IL13RA2 NFAM1 SERPINE1 FPR1 TGFA PPP1R15A TNIK SPRED1 DUSP5
Column: peerj-11-15554-s004.xlsx-TOP200_genes-TCGA-LIHC
Caption: The top200 IGFBP3 significantly correlated gene sets  Click here for additional data file

Genes (195): NXPH4 TSPAN12 TEAD2 SLC75A1 FURIN NIPA1 TUBB6 TEAD4 NRGN PLD1 HES4 SEPTIN5 PAMR1 TACSTD2 CSRNP1 HID1 SLAIN1 PDE1A ULK1 PROM2 DSEL VCL PKIB TMEM156 ITPR3 DUSP5 PTGS2 C2CD4B PDGFRA PNKP SLC16A3 UGCG MCUB IER5L FBH1 GRM8 MFSD6 ZNF532 INHBE LDOC1 SLC30A7 UPP1 TANC2 ENO2 ANK3 CCDC74A CDS1 ITGA3 VASP CDR2L DACH1 RASSF9 SERTAD1 CFD DBN1 ECM1 F3 STK33 AEBP1 SGPP2 C1QTNF1 ANKDD1A YBX3 SLC25A24 TGFA SYTL2 RNF150 MGLL CDC50A WSB1 ZSWIM6 NDST3 CFAP221 GABRP SPACA6 RASSF7 ITGA5 OSBPL5 LIMCH1 CHSY1 HOOK1 MAP3K6 VEZT PMEPA1 RABL6 ABCG1 PELI2 QSOX1 CXCL16 OSBPL10 SLC12A2 MNT PFKFB3 VTCN1 PDE5A SIRPA MAFF EHBP1L1 WNT4 RCOR2 B9D2 CLCF1 OXTR MTA2 IL20RA NCK2 CD63 VEGFB BACE2 PLOD2 HAL ADAM17 GPX8 LAMB1 DLG4 RSPO3 VNN1 TIMP1 HSPA12A NIBAN1 METRNL JUNB SFRP5 CLSTN2 ADCY3 KDM6B TEX9 PROM1 WDR72 COL14A1 UBE2Q2 ADGRL2 MUC1 DDR1 NEO1 PHLDB1 CHSY3 HNF1B DDX43 SCTR FOXC1 TDG STOM AAGAB NPAS1 S100A13 PLEKHA4 NAV2 ADAMTSL2 SPIRE1 DUSP6 PGM2L1 PAM ZDHHC1 NPW PTH1R EIF4A1 UBE2M NTF3 ARHGEF2 MMP23B KLF5 FZD1 CFTR PLXDC2 P3H2 TRAK2 SFRP1 DBNDD2 IER3 EHD2 PMAIP1 MYRFL HMCN1 PHF21A TPBG PRSS23 SLFN13 TLCD3A DMBT1 PDCD4 HACD1 EYA4 CPEB1 PPP1R15A LTBP4 MCL1 MSRB3 GLIS3 HIF1A RGS2 ADAMTS3 PFN1 ZBTB4 GAREM2
Column: peerj-11-15554-s004.xlsx-TOP200_genes-GSE76427
Caption: The top200 IGFBP3 significantly correlated gene sets  Click here for additional data file

Paper: PMC10312159
